Paper: PMC2577111
Gene lists read by software from the paper's tables and supplementary files (Rummagene). Names were converted to human gene symbols, whatever the organism studied; row order is not kept.

Column: 1755-8794-1-43-S4.xls-Fig_3-Symbols
Caption: were independently tested in GSMA for both Affymetrix and Illumina measurements [see Additional File **4**]  Additional file 4Table  Click here for file
Genes (45): E2F2, RRM2, CHAF1A, TMPO, EED, FST, ASF1B, RRM1, RAB27A, CCNE1, HAUS1, POLD3, MCM4, NPAT, RFC4, EGR1, RECQL4, MELK, FBXO5, KANK2, DEK, CDCA5, EPS8, DONSON, FANCL, SKP2, SLBP, BARD1, DCK, CDKN1A, MCM7, MCM8, VRK1, PCNA, EZH2, HMGB2, KCNK1, SNTB2, BLM, BTG3, TFDP1, RFC3, CDCA4, FANCA, UBR7

Column: 1755-8794-1-43-S3.xls-progression_genes-Symbol
Caption: significance threshold criteria of Z test p- values less than or equal to 0.001 (10-**3**)  Additional file 3Table  Click here for file
Genes (1416): MKNK1, ADGRG6, HTATIP2, SCNM1, RPRD1A, RPS15A, FNTB, ADAP2, IFIT5, ZFR, MFAP3, EIF3A, HNRNPK, AIF1L, BCLAF1, MRPL9, USP16, CDK4, SLC1A1, DDX20, STARD10, MANF, DPP3, ZNF823, PGD, SRSF3, AIMP2, ACP2, PSAT1, ZNF76, CXXC1, PASK, SYMPK, SERAC1, VAMP2, TGDS, ESAM, SARNP, CD58, PGM2, PSMA6, UCHL3, EBPL, TRIB3, NFAT5, PITX2, BRPF1, CLCC1, ERCC8, SLC4A2, PDZK1IP1, HSD17B1, SYVN1, NOP58, RPP40, NSMCE3, TLK1, RAP1GDS1, ATP6V0B, ATF7IP2, FLOT2, ICA1, MT-ND3, PBX4, TCF20, CSRNP2, SRSF4, YTHDF2, SF3A2, FTL, PSMC3, SAA1, ATP5MG, IRF1, SESN2, EGR1, RRP12, FUNDC1, RPL36, NPM3, TRA2B, COPG1, RBX1, CLTC, TESK1, CLP1, RTCB, ANXA4, ORC6, IGFBP4, ARHGEF39, RPS25, CTNNAL1, CDC42SE2, SIGMAR1, PDCD11, GLRX2, PKP2, RUVBL2, KIF20B, SCAMP2, MCM3, AKAP7, DMPK, MT1F, IDH2, PTPRC, RP9, AAAS, ANKRD49, FAM174C, PANK4, HOXB7, PCM1, HM13, MGAT4A, PKM, SUMO1, SFXN1, VPS54, RPS3A, ZNF319, LARGE1, GPKOW, SLK, SMARCB1, DIDO1, ATPAF2, TRIM21, NKD1, ZZEF1, HNRNPL, NUCB2, HELQ, USF2, SLC35A4, CHMP5, DMXL1, HMGB2, PRKAB1, SIGIRR, NUDT15, MTX2, FOXB1, TANK, PSMD6, EEFSEC, SRSF9, WAC, RSPH3, MEX3D, TRIM23, OLFML1, ING1, TJP3, PHF10, CTCF, KCNIP2, SCG5, GMFB, MOCOS, ASL, HNRNPAB, TSN, FBXO4, NFKBIA, IGSF8, ZNF473, GALNT1, POGK, BAP1, ANXA3, PSMA3, SUPT16H, MAN2B1, ABCF2, PSMB6, RAD17, COASY, ELP5, RANBP1, XK, TOP3A, CDCA2, TIGD2, APBA3, FAM171B, RAD18, TJP2, ZNF488, CD9, GINS2, FAM120B, RBM25, TOM1, MFAP1, ABCE1, TIMP1, CALM2, DCLRE1C, OAZ1, NCOA5, BRD7, CDX2, PKMYT1, DRG1, DGLUCY, FAF1, CAPN1, LDHB, SH3BP1, RRS1, CENATAC, TMPRSS4, RPL21, SEPTIN7, POM121, DUSP11, DAZAP2, L3MBTL2, ILKAP, YARS1, FADD, RPL9, TMEM208, ARL2BP, WWOX, USP22, TTYH1, ETF1, VIPR1, MYCBP, RBPMS2, RBM26, RPS6KL1, DCAF11, PGAM1, ADSL, PTEN, MSH2, TTC39B, FDPS, EPCIP, GET4, AVEN, MRPS26, POMP, INPP5F, NSMCE4A, WTAP, TOPBP1, MTHFD1L, NAGLU, SF3B3, EAPP, HIF1AN, DDX3X, TIAL1, ARL3, MATR3, TNPO1, ACAD9, SCP2, RUSC1, NFYC, ASMTL, STRAP, TBC1D20, PSMB1, ZNF165, USP10, VPS26C, MRPL28, LOXL3, RBM39, XPNPEP1, ACOT4, ALG9, USP15, PAF1, RAB5C, CCT6A, RGS11, MAPK15, ITPA, APOL2, RMI1, MRPL54, DDOST, SPAG5, PUDP, EIF4A1, SNRNP70, MRPS31, ZFP36, HNF1B, CCNT1, SPPL2B, EBNA1BP2, ANXA9, ARHGAP12, SRRM1, DNAJC15, KIF5B, LZTFL1, KIF2C, CRYBG2, EWSR1, VAMP5, CFAP92, API5, PCLAF, BCCIP, EIF1AY, BBS7, TNFAIP2, ADI1, RPL18, MOB4, GHITM, EPHX4, RANGAP1, SEC24D, GHDC, POLDIP3, CLDN2, RBM18, CCNC, SLC25A28, BDH1, STAP2, UTY, TRIP4, SUPT4H1, MBD1, SNRPB, MTREX, MRPS15, DCLRE1A, DEDD, KAT5, AHCYL1, SEMA4C, CPVL, CD14, COX15, NDUFS2, RPS13, NPR2, RRAGA, BAIAP2, RNF138, FOSB, MKKS, ZNF345, PPA2, IFNGR1, MAPK1, RPS7, SUZ12, ATP5F1D, ACTA2, WAPL, GIP, KIF11, NDUFS7, DDX52, DHFR, NAPA, SEC24B, SLC2A10, ADRA2C, PNMA2, PDE9A, RABL2B, UTP4, AGGF1, FANCC, PRSS8, TADA2A, HERPUD1, PTPRG, UFD1, SF3B4, PEX16, PLD3, PGM1, SNRPB2, DRG2, ZIC5, LAMP3, EFHD1, RAB3IP, HDAC2, LSM6, ZUP1, ABCB10, BTG2, ASB3, ZDHHC16, PAK1IP1, DYNC2I2, RPL36A, USP8, ZNF232, MMD, BECN1, MYD88, TEKT3, RBBP8NL, ZDHHC2, CCNB1, SERPING1, SLC7A6, CPA1, NXT1, HPS6, CDKL3, TAC4, FDX1, MRS2, HSD17B11, PHF5A, NOC3L, ZNF215, COG4, LNX2, OCLN, MTMR6, PRPF18, DSG2, TIMM17A, CDC73, COG6, GLS2, SLC2A3, HNRNPM, MYG1, EIF2B3, RPS15, RPL19, COPS3, SNX3, SMG5, ZCCHC3, TFCP2L1, CTH, RRBP1, NUP133, SIL1, HSD17B6, IMP4, ACO1, COQ7, WWC2, RRP36, RANBP2, DNAJC7, IDUA, EIF4ENIF1, KRT18, VPS4A, DDX17, RMND1, HOXB9, MED25, COP1, VTA1, ABCB1, TRIM41, BTF3, MYO6, ESS2, ZNF436, PRPF19, RAD51C, HOXB6, NUDT2, GADD45B, DONSON, HSPA4, RPP25L, IER3IP1, SERTAD1, UQCR11, NFKB1, MSI1, TTC4, CASP7, CDK8, MFGE8, ZNF554, BIN3, WDR18, VPS11, WFDC10A, PNRC2, ELF1, STAT3, PCMT1, UQCRB, SRSF10, ARNT2, TMEM59, FXYD5, CYP27B1, COMT, CCAR1, GALNT12, CDC23, POLR3F, EDRF1, PTPN2, SUPT5H, OSBP, RNF25, CTPS1, EIF5A, RPS26, CLPTM1, PCDH7, CEP55, APOBEC3B, RELL2, NVL, FLVCR2, C5orf15, ALDH7A1, NFU1, ASS1, MX1, GABARAPL1, GPRIN2, CBFB, LAMP2, IDH3B, SMC6, MRPL52, SPINK2, TLR2, DLGAP1, PHB2, TSC22D3, PCF11, SKP1, CAMK1, BORCS7, ACAT2, UTP6, LUC7L3, PPFIA1, LEMD3, NPC2, NCKAP1, COPS5, CTSH, NOXA1, VARS2, CASC3, HOXA7, SLC25A17, DDX55, PSMB3, RAD54B, NOP16, MPST, CXCL14, EEF2KMT, MACROH2A1, ME2, AKR7A2, NAP1L5, PTTG2, C12orf57, BMPR1A, APEX1, MTFP1, FAN1, KGD4, CERK, SLC4A1AP, ESPL1, TOR1AIP1, UTP14A, GDA, MMRN2, VCP, LYN, ARAP2, TAF5, CFAP298, ADPRM, KAT8, RPL6, MTMR9, MAD2L2, CLK4, SERPINB1, CEBPG, FUBP1, MPP1, PLXNB2, ULBP2, BIRC3, U2AF1, TRUB1, CXCL2, SLC66A3, MCM7, AACS, CHRNB1, MEST, ZMYND15, PTGFRN, TRIM8, PPM1D, WWP2, PRSS23, STX3, ZNF426, STAG1, TNFRSF19, H4C4, PDXK, NUBP1, SF3A1, LRRC41, WDR33, HNRNPA1, HEXB, KCNK6, EYA3, EID2, TDRD7, SKP2, MCM10, MBD3, SGPP2, IDE, HIGD1A, EEF1G, ENKUR, LUC7L2, GLUD1, TRIM13, TOE1, RPS4Y2, GSTO1, SYT12, NFKBIB, DYRK4, PSIP1, CIDEB, PI4K2B, TMED2, UBXN6, SNRPA, ELF2, HSD3B7, AURKB, BRIX1, GALT, CEBPD, ATP13A2, CENPQ, TDRD3, GRHPR, SUFU, ATP6V1E1, PLEKHA4, POLR3C, NUDT5, MAP2K1, CEP350, KCNMB3, NR2F2, UCN3, SLC35D1, KCNJ8, SMC2, CDC20, TM9SF3, TRAPPC3, MRPS14, KCNH4, SFT2D1, RPL23A, ST14, BMP4, DGCR8, BSG, HOXD11, NQO1, SH3GL2, ATP6V1G1, SREK1, RPL27A, AATF, AP1AR, NAPRT, PIGA, MFN2, RPL13, ARHGEF16, ZNHIT3, NACA, PDRG1, SEC23B, BCAT2, RIOK1, NDUFB8, MRPL47, PRR3, EPS8L2, GOT1, UCHL5, CORT, ZFYVE9, NKD2, GLYR1, DAZAP1, POLL, LSM14A, HSPA1A, PLPP2, XRN2, ATP6V1B2, BCL2L1, SERF1A, SLC25A3, RRM1, FBXW8, NAA15, FANCL, TMF1, RAD9A, AFG1L, GRSF1, BNIP1, PCDH1, THAP10, XRCC1, SF3B5, ARMC8, SMARCE1, ST7L, GEMIN5, SRP9, ZDHHC18, FAS, EXOSC8, BRCA1, BAZ1A, LMNB2, VPS13C, INPP1, COPS4, LGALS8, SCML1, KMT5A, LTB, ZKSCAN5, RPS20, SDF2, SNAPC3, N4BP2L1, TFIP11, H2AZ1, CDY2A, SNW1, MTX1, IFNL3, OGDH, APBB2, BLM, ENTPD6, DXO, DCTN3, ACSS1, RPLP1, PDCL, RFC4, ACOT11, RNF126, MPL, ALG5, PPP1R7, CHORDC1, LIG4, KIF2A, ENC1, AGFG2, RPS8, STOML2, IFT74, TUSC2, FOS, KLK6, NAPB, ARL6IP4, KDELR3, CRAT, CRADD, DNAJC3, FUCA2, HIRIP3, RABGGTA, IL27RA, ICAM1, HARS1, RPS16, TPP2, HYI, THEM4, STK11, IGFBP2, SAR1B, EIF1, UTP14C, TAP1, GET1, NOL6, PTK7, PSMB8, HSPA9, PIGO, PYROXD2, GUSB, UBE3A, SRSF2, CARS1, SHOC2, UBA5, FANCG, SEPHS1, TPBG, IFITM3, MED13L, ALDH1B1, CMTM4, UBA52, CANX, SEMA3F, CD247, SLC2A14, RCC1, ZRANB1, ZBTB7A, XRCC6, CDCA8, SNU13, DLST, COPA, NFKB2, GLCE, TXNDC12, HOXB8, HMOX1, DNAJC8, UQCRH, PPP4C, ATP5IF1, ELOVL6, GMPPA, RNASEH2A, GGNBP2, RBM19, AP5M1, DIAPH1, IL4R, CASP6, DHX15, CDC123, TBC1D15, INPP5A, VPS8, MCAT, EMID1, LTV1, PISD, TMEM11, SFSWAP, MRPL45, DCX, HAT1, PDCD2, BTNL3, MPZL2, TMPO, EIF2S3, DCTN4, SLC37A1, DHX9, OSBPL9, PSKH1, MAP1LC3A, FOCAD, BANP, CSRNP1, RBM10, STARD3, PTER, LRR1, MRPL48, THOC1, LAMTOR3, CARMIL1, GRWD1, CDC5L, DPEP1, CCNDBP1, SPAG7, ERO1B, GSTP1, SCAF8, MUC20, MAP3K8, DNAJA2, IK, SCMH1, PURA, ARL6IP5, SLC1A4, CUL7, CTNNB1, CUL4A, BRI3BP, SLC44A1, SH3BP4, UBA3, ZSCAN32, SF3A3, ADAP1, ATP6V0A1, KDM5D, MOB1A, PRICKLE4, CETN3, ZNF200, CLPX, BID, MRPL11, RNF115, CHMP4C, ENTPD4, CDC42SE1, ZFP1, SLC41A3, PKD2, MTIF3, SLC25A4, RPS6, STAT1, KLF5, HNRNPDL, PCYT1A, PRPSAP2, KCNV1, ZNF655, APTX, COX4I1, ELOVL1, APEH, PPP2CA, TNFSF12, PSMC4, MED6, SHMT2, EIF3L, CBLC, METTL1, AFG2B, KIZ, FBXO33, CD83, KLF9, VRK2, SRSF6, CCNT2, NFKBIL1, TMX2, ABCC4, PRMT5, PPHLN1, RAB29, SMARCD1, SCAMP4, SOAT1, DDX56, PITPNB, UBE2T, EPB41L2, RBM23, TAF7, ECHS1, C6orf89, P2RX4, CDK2AP1, CGN, EBAG9, CUEDC2, PELP1, APCDD1, ENSA, SDR39U1, NXN, NMNAT3, NR2C1, ASCL2, NAAA, PKNOX1, ZNF133, PPIB, TUBGCP6, ABAT, TIMM10, VAMP8, WASHC4, MT1A, CST6, COPRS, MAT2B, TRPM7, TMSB4Y, BIK, EHD1, ZBTB18, CTDSPL, DNTTIP2, GHRHR, GPBP1L1, TBCA, TTC13, SEC61A1, SETD2, TAX1BP1, PMS1, FXR2, TAF9, ZNF140, PALD1, HPS1, ZCCHC10, PRSS16, TBC1D4, CREB3, NLRP2, GIGYF1, UBE2V2, SH3BGRL2, CHURC1, KIAA1586, HASPIN, FNBP1L, CEP43, DDRGK1, PITPNM2, BTAF1, HOOK1, KHDRBS1, DSTN, ATP1B1, STX8, ARG2, ENO1, RHBDD3, TNFAIP8, EPM2AIP1, VDAC1, LAMTOR5, SH3YL1, MYBL2, SEMA4D, ANAPC10, TXN, CRLS1, B4GALT1, HOXC6, CXCL5, LBR, TAF15, VCPKMT, NKX3-1, UBXN11, MAPK13, HAUS1, MCM5, HOXA5, GTF2IRD1, KRT8, ST3GAL5, ALPK3, NUDT8, MAPK14, ARHGAP8, SFR1, RO60, BSPRY, PTBP1, ZNF24, GOSR2, UTP3, CCT4, TSSK6, DDX28, RBL1, CYP17A1, PICK1, GMDS, COMMD8, RNASEH2C, SLC35C1, BCL7B, EPHA1, OVCA2, PUM3, LCN2, GINM1, NDEL1, RRAS2, FKRP, DLX2, NUDT9, JKAMP, PPIL3, GFUS, SPPL2A, EEF1B2, ZNF511, TAF12, THOC7, TRAK2, RPL23, CBY1, NADSYN1, LARGE2, LEPROTL1, CCS, FBL, HOXA2, SYK, KRTCAP3, NUP50, SMARCA2, NEO1, RNF146, ZC2HC1C, SLC1A5, RPL13A, PLLP, CENPM, SCYL1, SPAG1, SMNDC1, ZNF219, DDX47, HPSE, RNPEP, GCH1, CA13, ZSCAN16, CLYBL, HELLS, ASTE1, SPCS1, RAB2A, SEMA4F, PSME3, SEPHS2, XRCC4, MED8, MAD2L1, TFAM, STK11IP, LRP3, ORC1, DCPH1, CREG1, CEACAM8, TRA2A, CNTFR, SERPINH1, CBR1, THRAP3, MAML1, ETS2, TTC17, DDX3Y, HAUS6, PRDM7, CENPV, ZNF562, MCL1, PSMC6, HNRNPR, POLR2G, WDR77, XBP1, UPF2, MCCC2, PIAS4, YEATS4, P4HA2, MISP, NDUFA6, SMARCA5, CYP20A1, DPYSL2, LMAN2, KEAP1, PTTG1, CDC42, ARF6, ITGB3BP, KLK1, HACD1, FKBP15, TBPL1, ACAA2, DGCR2, PPP1R8, MINPP1, SLC30A5, AKR1A1, AP1M2, MAP3K1, SYT15, ISCA2, HCCS, FAU, MTOR, FAIM, KRT82, TFDP1, MELK, TPRA1, DUSP12, CNBP, ERH, EBP, PDS5B, MTO1, RTN4IP1, RBBP8, PFDN6, SUSD1, ZNF410, GLA, PGGT1B, EMC9, DDIT3, TRIM36, HARS2, DLG1, PPFIBP1, PRDX1, KCNK5, RPS12, TIGAR, MRPL1, RNF38, MED16, OSBPL8, ZNF30, CA2, HNRNPH1, CNIH1, MIS12, GSTM2, PIGU, NOP56, EREG, ZBTB3, CAAP1, CYCS, FAAH, EIF3E, OAT, TGFBR3, ATF4, KCTD9, CD164, NFKBIE, RELB, MPDU1, IER3, AIMP1, MAP3K20, SGTA, NDUFV1, SERTAD3, TBP, PRPF39, CYP4F11, HINFP, CCDC3, MAGOH, SUPT6H, CYB5A, POLR2A, REPS1, PCCA, STAT5A, TOP2A, IVNS1ABP, SATB2, ABRACL, ADPRS, OLR1, KAT2A, IMMT, MTRF1, PYM1, TREX1, HDLBP, AP1G1, TRAF4, SNX5, TRIM24, KIF22, CCND3, RANGRF, STRBP, SMARCC1, GALC, RBBP9, NLRX1, CCDC120, DGCR6, DEFB129, MRPL18, STAT5B, STK35, CCNA2, SBSPON, B9D1, SPAM1, PSMB2, ORMDL2, CDK5RAP1, RPN1, C2, TP53, KCNH2, LSR, HNRNPA0, ETAA1, PRRG2, PTPN6, ZNF398, SHMT1, AP2S1, RPL4, SOCS2, TLNRD1, IFIH1, LIPE, MMUT, RFC5, RWDD1, RAI1, DDX46, CHUK, EIF2AK3, MALT1, SEC24A, JUP, TMEM147, RPL26, MT1E, PNPLA4, WDR13, FANCA, RPL7, AKAP10, RAB36, ZNF311, FBXW4, POLRMT, TBK1, SFXN2, KBTBD7, OCIAD1, OR2H1, RPS19, RARS1, NUSAP1, ZBTB17, DCP2, BUB3, PCBP2, NOS2, AMPD2, QPCT, CORO1A, CAMLG, NDUFC1, C10orf88, TRAPPC2, ERCC1, KIF3B, GATA2, MARVELD3, RPS5, CTBP2, UBXN8, HOXB5, KLC3, PLEKHF2, RHO, MYO19, USF1, PEPD, ZBTB8A, OR2F1, EIF3D

Column: 1755-8794-1-43-S3.xls-differentiation_genes-Symbol
Caption: significance threshold criteria of Z test p- values less than or equal to 0.001 (10-**3**)  Additional file 3Table  Click here for file
Genes (1192): STK36, PYGB, ANG, TIMM17B, GAS2L1, ADSS1, ABHD17B, NNAT, PTPN13, UVRAG, DVL3, CBLB, RAB26, FIGNL1, CTSA, SLC26A11, ARHGEF1, GBE1, NXPH4, ANKRD9, EDEM1, ZFAND3, TSPAN12, KCTD6, TPTE, DUSP19, TP53INP2, MSH3, RCAN1, BTN3A3, MYO10, SYNM, SULT1C2, H1-0, SIRPA, GNAI1, SPATA7, MTMR4, PBOV1, TMSB4X, ZWINT, ZNF430, TNFRSF1A, SLC35D2, TRAF6, ATP11A, MT-ND1, CD99L2, TAF4, DOCK10, COTL1, STAU1, AMACR, ARL8B, APPL1, WNT5A, ZNF550, EPOR, CCDC85B, CAMK2D, PPP2R2C, BIVM, RBL2, GLI4, OXR1, HERC2, MAPKAPK3, RASA3, SCN1B, FIBCD1, GLIPR1, PPP1R16A, DPAGT1, NUBPL, PLD1, PLAT, DHX35, FANCF, ZBTB20, ATP2A3, EXOC7, MSH5, PEX5, ZNF197, UBN1, SURF2, SNAP29, ZFYVE1, MMP17, CSAD, ST6GAL1, NR2C2, SERPIND1, G2E3, TMEM131, RPS6KC1, HARS2, NCOA3, ST6GALNAC6, CCNG2, ZNF136, RPL32, HELZ2, RPL12, KIF13B, ARHGEF11, ANXA7, SEC24C, KIF1C, SATB1, OPA3, NME3, SAR1A, HSDL2, TNPO3, FCHO1, MPP2, POT1, KCNN3, MICAL3, STARD9, MDGA1, CHTF18, AGO2, ADH5, CALD1, CFLAR, SPN, TRIM3, TIGD7, TCFL5, KCTD12, CAMKK2, VLDLR, CLEC2B, PRRG1, FKBP1A, CPNE7, FSCN1, ZNF226, ZC3HAV1, ZNF385B, BPHL, H2AC6, SELENOH, SANBR, ZNF579, ELAVL1, ADM, ALPI, SH3KBP1, MICOS13, RPL22, LMAN2L, FOXP1, VEZT, PYGL, PGS1, RBBP5, PKN1, MECP2, ZYX, MYO9A, PYCR2, UBL5, GGA3, KYAT1, MT-ND2, MST1, RNF128, NDRG1, ZNF622, CNTNAP3, POFUT4, CROCC, E2F7, IL17RC, MAPK8IP3, COX6A1, NSF, STXBP2, VCL, BRD3, GTPBP2, MRPS21, C1orf35, ATP5F1E, MRPL51, ADAMTS3, MTMR12, POGLUT1, MDN1, PLOD3, NFE2L1, RNF26, FAM217B, STK25, TLK2, FNDC3B, STRADB, CLOCK, TWIST1, IMPA2, SKIL, TMEM17, AZIN1, POFUT2, FRMD3, SLC22A8, DIABLO, SNAP23, COL6A2, RAB3D, OPRL1, STX1A, TNRC6A, HADHB, TTPAL, DLGAP4, TRHDE, TMEM8B, TDP1, S100A6, POMT1, BCKDHB, ACVR2A, IKBKG, PIP5K1A, DYNLRB1, ZSWIM8, SLC26A2, ZDHHC8, RAB3IL1, DHRS4L2, IFNGR2, CDK11B, MIPOL1, PLEC, UBE2A, SLC35F3, FMR1, SLC6A8, METTL9, RTF2, TWF2, TRIM68, TPP1, PSMB5, B3GALT6, PARVB, AKR1C3, ZNF91, ISCU, ZNF185, RERE, IMMP2L, PHF21A, TTC3, AP2B1, TWSG1, ATP5F1B, RAB40C, ENAH, ZNF318, SPAG9, ZFYVE26, PTMS, GEMIN4, TNK2, FADS2, LRRC8A, MPPED2, RAB5A, CCPG1, NDUFB5, VAV3, ANTXR2, TRIM25, PCOLCE2, SLC27A5, SKAP2, FBXW2, RPS27L, RNF44, ZNF302, LPCAT3, SUGCT, NGLY1, LAMA3, ZNF770, POGZ, RXRA, RPS28, PKP4, NREP, GTF3C1, RSF1, CKB, PRRC2C, IFI27L2, NAB1, ARHGDIB, NRBF2, SRC, WDR26, RNF216, APP, METTL3, PSMA7, COG2, UBE2H, ASPH, PIP4K2B, GMPS, ACVR1, ADCY7, PPOX, ACTG1, NMNAT1, ISG20, FKBP14, TMEM132A, HIBADH, ARID1B, ATRN, SPINK5, FZD8, TBC1D13, ZNF350, RNF14, BMPR2, SLC12A7, HMGA1, POFUT1, TMEM131L, LAMP2, TRPM4, VKORC1, OAZ2, PPP3CB, CSE1L, MYO9B, H2AJ, MACROD1, EDEM2, NME2, MSL3, SGPP1, MARF1, ACTL6A, RNF114, CMTM6, DNAJC9, BCL2L2, ASB8, WDR20, UBAC1, NT5C2, B4GALT4, PPIL3, PDLIM5, NKTR, WWP1, CRIP2, SIN3B, MSN, SNRK, PCYOX1, PLS3, SHC1, TMEM123, ICAM3, PLAU, IFIT1, PSAP, DOCK11, KCNK10, CREBZF, DCAF8, SEC13, GNPDA2, SCPEP1, WBP2, DAGLA, KCNH6, PSMD1, KPNA4, DTNA, SCAMP1, PRPSAP1, CHST7, UCKL1, RNH1, DISP2, RND3, SLC35F2, SNTA1, PATZ1, TTF2, ZDHHC17, SLC4A11, SIGLEC8, SKIC2, ABL1, RALGAPB, FGD1, PLIN2, PPP1R12C, CAV2, STK38, CHMP4B, HUWE1, RPS24, ADGRL1, DEPDC1B, AHR, ITPR3, TTC7B, SPAG4, ANAPC5, CTAG2, SRP14, TTC14, FOLR1, CHD6, PXN, RAI14, PDE4A, UBE2D2, MYOF, WDR82, TIMMDC1, PHF6, SLC26A4, RAD1, DYNC1H1, HHEX, DMC1, NUDT6, SUGP2, RPS6KA4, ATP5ME, SPEN, HADHA, FDXR, MRPS16, GTF2I, CAPN2, SDHD, FAM193A, FNBP1, FPGS, PAN2, SLC27A1, CHST11, KIF14, ARPC1B, SMAD3, KANK2, GNPDA1, ASB9, BAX, VDAC2, MIB1, AAR2, TOP1MT, RBBP4, ICE1, MAP4K5, MYADM, MMP11, ZMIZ1, RREB1, TAGLN2, TLE5, NFS1, DLL3, CNOT12, NPC1, INPP5E, DNAJC14, MTERF1, DDX11, EIF3F, KIAA1143, ACBD3, SH3BGRL, GULP1, TTN, AIRE, DZIP3, MDK, BMAL2, ZNF217, ACOX3, ZNF285, HSPB1, SELENOT, SREBF2, ZNF45, TEX2, MRPS24, MDC1, ADGRB2, CINP, NPHP4, STX16, EPN1, RHOG, H2AC25, YLPM1, IVD, SHCBP1, SSX4, MGST1, ARPC1A, DHX36, POLG, SLC16A3, ICMT, C9orf78, IL1B, BHLHE40, SRPX2, ACBD4, CRTAP, IGF2R, CAV1, NPEPPS, NSD2, ARFGEF2, SH2B3, UVSSA, POLE4, SIM2, YKT6, MED7, KDM2A, NR4A3, IPO7, NSMF, VEGFC, TPD52L2, QSOX2, EVL, NCSTN, EFS, DAAM1, KIF5C, ABHD4, TNNT3, OCRL, ABHD8, MYNN, COMMD9, GJA1, RGS17, L2HGDH, TUBGCP5, CLK2, DAB2IP, NUDT3, TMEM230, PLPPR2, AP3M1, KRT75, UBR5, ROCK2, AP1M1, CDKN2A, ITGB1, ACOT2, USH1G, NCF4, GOLGB1, PACS1, GPR37, BIRC6, EDDM3A, AGAP3, SLC29A4, AIP, NEK6, ATP2A2, NUDT1, ITCH, LIPT1, ABCC1, PPDPF, ATXN1, COX5B, BRK1, NARF, RALGDS, SH3BGRL3, CORO2A, ICAM5, NOAZFP, NPLOC4, AXIN1, ITPR1, TAGLN3, PPP1R26, PSME3IP1, BCL6, POLR3G, TICAM1, RELN, MUC3B, MXD4, RABEP1, DHX29, MFN1, PPM1F, ULK1, TMEM60, CRK, CA5B, F8A1, SPRY2, EPS15L1, CDYL, APOBEC3A, NPR3, CHST14, NUP62, PLEKHA6, DIAPH2, VHL, MID1IP1, MYH11, CAPRIN2, CDK5RAP3, CLIP2, CXXC4, TCEA2, SESTD1, SUV39H2, RNF13, BLCAP, PTPRH, PDK2, PLOD2, PTPDC1, FKBP8, SRPX, RAP2B, FBXO32, LPIN1, INPP4A, FOSL1, HSF1, LETMD1, SUN1, PRPF4, SLC35B4, PPIF, AP2A2, TNC, TGFB3, SON, RAB6A, BLTP2, ATP1A3, DNAJB6, ZNF548, TIMM22, LOXL1, MOSPD3, ATP8B3, GPC2, CSAG2, NDUFS6, TUBB, UNG, PRPS1, CEP170, DYRK3, HK1, DDR2, MEN1, RASA1, SPTSSA, CDKN2C, KLC1, MSANTD4, STON1, KLHDC2, FST, USP31, OSTM1, LAGE3, SUMF1, GRIPAP1, SHISA5, AQP11, SLC2A12, CISD1, LDOC1, CMAS, ADCY9, S100A16, RAC1, P3H1, FTSJ1, FGF13, PODXL2, HLTF, TYK2, MAP3K4, SLC20A1, TUSC3, DKK1, PIGT, ANTXR1, HIPK2, MRPL27, ZNF497, LRRC2, SEC23A, NFATC3, BPIFA1, ABLIM3, PRKAR2A, CHPT1, HOMER2, DENR, ZNF581, ZER1, RNPS1, SCFD2, CD59, USP11, PDCD6IP, CRKL, CBX1, BCKDK, TFDP2, JAZF1, MOB3C, SLC44A4, SART3, ADGRG3, GSDMB, FBXO9, DGAT1, SSNA1, ORC2, INIP, NAGPA, PRPH, CHRNA5, MAP3K20, TBKBP1, MLF2, ADD1, ZNF549, CNTROB, CLDN14, TSPAN4, NCS1, XPOT, TBC1D7, SNX13, TBL1XR1, ARHGEF9, ILDR2, DPP9, WNK4, CRACD, CEP104, SENP2, SDHA, UNC13B, GRINA, POU2F1, UBTF, NELFCD, FZD1, FZD4, LOXL2, USP34, LAMTOR2, THAP11, ARHGEF6, TNN, S100A4, RAD54L2, WFS1, B4GALNT1, PGLS, SUPV3L1, ZMYM3, GLIPR2, DDX50, CHST12, PHKG2, PRKCD, GPT2, TBC1D32, CD109, FUNDC2, RPAP1, SLC39A8, KLHL5, RALBP1, SQLE, RRN3, PKIA, ZBTB4, MBOAT7, SSBP3, DPP7, DNASE1L1, COX6C, HTR2B, PLSCR4, NDUFB2, PLCL2, TRAF3, ARF1, GATA3, NOP10, JPT2, JOSD2, UBP1, TULP4, GRB2, USP54, CENPE, XAB2, OVOL2, FBXO11, CCNL2, PLS1, PPM1A, CYP2U1, GPRC5B, IMPA1, GHR, DEAF1, CSAG1, ZNF33A, MTCL1, PIK3CA, TSC2, RIN2, C5, DENND1A, ALCAM, PLSCR1, MLXIP, CNOT11, ADAM19, GIT2, RNF144A, SF3B1, WDR35, GPER1, GNA13, SERPINE2, SMG1, FLNA, ATP5MJ, SLC22A2, ZFP64, DENND5A, LRBA, SPRED2, WHRN, ZBTB10, GRM4, PMP22, TMOD3, ZSCAN21, LONP1, RNF121, FBXO27, HCN3, ANKS1A, DEPP1, KIRREL1, IRF2BP2, DLX1, SUSD3, MYDGF, RTL8C, DYRK2, PAPPA2, TM4SF1, MAP3K11, TXNDC5, TIPARP, GPRC5A, BLOC1S4, SLC33A1, BTG1, ARPC5L, TMEM268, GFOD1, SPATC1L, NCOR2, ADNP, PCSK7, TRIM47, MXI1, TNFRSF9, GCLC, UBQLN1, PACSIN3, MAP3K5, LARS1, G6PC3, HEY1, FXR1, EEF1A1, NR1H2, POGLUT2, GLI3, ADAM10, USP9X, KDM5B, PIAS3, CDKN2B, DHCR7, CTAG1A, BNIP3L, DNAJC5, BMP6, ACTRT1, RPL38, ISCA1, GNE, RCAN3, PPARG, TBX2, MBNL1, CMTM5, FRS3, RGS19, CMKLR2, WDR91, MARCHF6, NLGN2, MTPN, SLC35E1, RPRD2, TNFAIP1, AKAP12, MYRF, SYAP1, MAPK8IP1, BOK, POLG2, PIGP, PLCD1, MOCS1, CAMSAP1, SLC25A29, KATNA1, PLCG1, COPS8, MAN1B1, ZNF334, DNM1, H2AC12, USP14, MRPS25, NDST2, CENPL, PFN2, ZNF83, TBCD, VPS37D, FAABTP, CNOT2, NHS, TMEM63A, GUK1, BPGM, CLCN1, ETV6, ZNF444, AKAP13, HCLS1, RIPK2, MRPS10, STXBP1, ETNK1, MAPK3, AEBP2, ATG14, NRIP1, NDUFB4, ZHX3, F2RL3, SPTBN1, ABCB9, LGMN, XYLB, NUP107, IL11RA, SESN3, CLINT1, CELF1, RAC2, KNTC1, ATP11B, PAK4, ASXL2, RAP1B, PAM, PNMA1, SLC45A1, SELENOW, FOSL2, TEDC1, RNASE4, S100A13, TAF11, COG1, SNAI2, ELP1, CCDC50, ACOX2, CCDC6, ETV5, KRT38, LRSAM1, ZSWIM3, NES, RYBP, VAPB, ADCK5, GNB1, CRTC2, KDM3A, MRPL33, H2BC12, PI16, NAV2, CLCN6, ZNF227, BLZF1, MFAP4, HCFC1, ZNF160, CAMK2B, SPRED1, HACL1, KAT6B, TPM4, RPS6KA3, DUSP9, QSOX1, UBQLN2, COL6A1, LACTB, LMBR1, CACNA1H, CTSC, TADA3, HTRA1, SLC30A5, GOLGA2, RAPGEF1, COL4A5, CPSF2, EML1, TP73, DAPP1, KLHL12, BAHD1, GDI1, IFIT2, FAM89B, VCX, NELFB, ZMYND8, PEG10, DCUN1D1, PRKAR1A, TRIM9, BTN3A1, SLC22A12, NOTCH1, PI3, ZNF230, SLC38A1, SLC2A4RG, AP2A1, EPPIN, SCD, FYCO1, ZDHHC3, JMJD1C, PTP4A2, ACTR2, RPS21, ZNF358, WASF1, PLAAT3, ADAM23, KPNA1, PREP, TEP1, KMT2C, SPATS2L, SGSH, BRAF, PFKFB4, TP53BP1, SLC25A16, HAGHL, NEDD4L, ZNF134, FBXW5, PLAAT1, USP49, AGPAT2, EFNB1, CREB5, NUP205, SPOCK1, ADA, SIRT5, PFDN4, RSU1, NAA80, GABRE, CYP1A2, GNB5, CADPS2, TBXAS1, GABARAP, PAIP2, WDR4, KREMEN2, RTN4, TSHZ3, APPL2, SSBP2, AGTR1, EMC1, KLHL7, GOSR2, DAB2, HSD17B7, ARHGAP29, ALDH4A1, PRR12, PSEN1, TBC1D25, ZNF14, ZNF454, PKP1, TAF1L, MKKS, BBOF1, SMARCA4, OSBPL7, KIF23, POLQ, TRAPPC5, DIDO1, USP13, MRGBP, CDC42EP4, EMILIN2, PPFIA4, FHOD1, G0S2, AFAP1, CYGB, COX8A, RAB5IF, DNAJB2, RBPJ, GALNT2, CNIH4, CPS1, PROCR, MLPH, SEC62, GRAMD1A, C11orf68, ST3GAL4, ZKSCAN1, SEC22C, MAG, ANO8, FBXL6
